Source: Rummagene, which extracts columns of genes from supplementary tables. Genes are given as human symbols even where the study used another organism, and not in the table's order.

Genes (6): BAG6, C6orf47, CLIC1, GPANK1, MSH5, PRB3
Column: life-11-00880.nxml--Groups
Caption: in withdrawal groups. However, enzyme levels were still increasing in comparison with groups-specific control (**Table 1**)  Serum cardiac enzymes and antioxidant biomarkers within the different animal groupsControl (n = 3)G1G2G3G4G5G6G7

Paper: PMC8467687
